Paper: PMC6624841
Gene lists read by software from the paper's tables and supplementary files (Rummagene). Names were converted to human gene symbols, whatever the organism studied; row order is not kept.

Column: NIHMS1518742-supplement-Supp_Tables_1-23.xlsx-ST10_B-genes-Supplementary_Table_10_β-cell_enriched_genes
Caption: Data Fig. 1a-c, while δ-cell purification was unreliable with available antibodies (Extended Data Fig.1; **Supplementary Tables 1**)
Genes (532): ABCA3 ABCC8 ABHD10 ACADSB ACAN ACP3 ACSL1 ACVR1B ADAMTS2 ADAMTS5 ADAMTSL1 ADCYAP1 ADGRA1 ADRA2A AGR2 AHCYL1 AHR AK4 ALDOC ALOX5 AMER2 ANGPTL1 ANGPTL2 ANKMY2 ANKRD23 ANKRD34C ANKRD6 ANO5 ANTXR1 APBA1 APBB1IP APBB2 APOBEC2 APOD APOL4 ARG2 ARHGAP25 ARHGAP42 ARHGAP44 ARHGEF15 ARHGEF3 ARL11 ASB9 ASCL1 ASPNAT ATP1B2 ATP2A3 ATRNL1 BARHL1 BCHE BEGAIN BEND6 BEST3 BHLHE41 BMP5 BMPER BPIFC BTG3 BZW2 C14orf39 C1QL1 C21orf91 C22orf42 CABCOCO1 CABLES1 CABP7 CACHD1 CACNA2D1 CADM1 CALD1 CAMKK1 CAPN13 CAPN5 CAPS CASR CCBE1 CCDC88C CCND1 CCSER1 CD5 CD6 CD8A CD8B CD9 CDH22 CDHR1 CDK5R1 CFAP77 CFAP95 CHL1 CHN1 CHODL CHST8 CIBAR2 CIROZ CLASP2 CLIC6 CNGA3 CNKSR2 CNMD COL6A3 COLEC12 COLGALT2 COPZ2 CPXM2 CRACD CRYBG3 CST1 CST2 CTAGE6 CTNNA3 CTSV CXADR CYP27A1 CYP2U1 CYS1 CYYR1 DACH2 DAPL1 DCX DDR2 DEUP1 DGKB DGKD DGKG DHRS2 DISP3 DIXDC1 DKK3 DLG2 DLG3 DLK1 DMRTA1 DNM3 DOCK10 DRAM1 DUSP26 DUSP7 DYNLT5 ECRG4 EDARADD EDN3 EFHB EFHD1 EFS EIF4E1B ELMO1 ENAH ENHO ENTPD3 EPAS1 EPCIP EPDR1 EPHA8 ERFE ERICH5 ERMN ESR1 ETS2 ETV1 FAM107A FAM149A FAM171A1 FAM43A FAT1 FBLN5 FFAR4 FGD3 FGD4 FNDC9 FOXE1 FRAS1 FSIP2 FUT9 FXYD2 FZD4 GABRA2 GAP43 GAS6 GCGR GFRA1 GHSR GLP1R GLRA1 GLT8D2 GNA15 GPM6A GPR12 GREB1 GREM2 GRIA2 GRIA4 GRIN2A GRIN2D GRIN3B GSN GUCY1A2 H2AC25 H2BC15 H2BC26 HADH HAP1 HAPLN4 HCN1 HDAC9 HHATL HMGCLL1 HRNR HSPB6 IAPP ID3 IER3 IFI44 IGF2 IGFBP4 IGSF1 IGSF11 IKZF2 IL20RA IL5RA ILDR1 INPP4B INS INSRR ISLR ISX ITIH5 ITM2A ITPR3 JHY KCNE4 KCNF1 KCNG3 KCNH1 KCNH7 KCNK12 KCNQ2 KCTD8 KIF26A KIRREL3 KLHDC8A KLHL1 KLHL34 KNDC1 KREMEN1 KRT222 L3MBTL4 LAD1 LAMC3 LCN10 LDLRAD3 LDLRAD4 LIPH LMNTD1 LMO3 LPAR4 LPAR6 LRFN2 LRP8 LRRK2 LRRN3 LRRN4CL LRRTM3 LYPLAL1 MAB21L1 MAFA MAGEE2 MAMDC2 MAPT MB MCC MDFIC ME1 ME3 MEIS2 MIOX MNX1 MPP1 MSN MTCL1 MTUS2 NAALAD2 NALF1 NAPB NBEA NCAM2 NCAN NCOA2 NDRG4 NECTIN3 NEFL NEFM NEGR1 NEXMIF NFATC2 NFIX NIBAN1 NKX6-1 NMNAT2 NPTX2 NR4A2 NRG1 NRSN1 NTN1 NUAK1 OLFM1 OLFM2 OLIG1 OLIG3 OPRD1 OXGR1 P2RX2 P2RX6 P2RY1 PACSIN3 PALM2AKAP2 PALMD PAX5 PCDH7 PCDHA10 PCDHGA11 PCDHGA2 PCDHGB7 PCSK1 PDE3A PDX1 PEX5L PFKFB2 PGM2 PHYHIP PIK3C2G PIPOX PITPNM3 PKIB PLA2G4A PLCB4 PLCH2 PLCL2 PLPP4 PLXNA4 PPM1E PPP1R16B PRG4 PRKACB PRKAR2B PRKX PROSER2 PRPH PRR15L PRSS23 PRSS53 PRTG PRUNE2 PTCHD4 PTGFR PTGS2 PTPRE PTPRK PTPRU PYGO1 QTMAN RALYL RAMP3 RANBP3L RAPGEF5 RAPH1 RASGRF2 RASSF6 RBBP8 RBFOX3 RBP1 RBP4 RGCC RGL1 RGS16 RGS2 RIMS1 RIN1 RNF157 ROBO1 RORB RPH3A RXRG RYR2 SAMD11 SCD5 SCIN SCN1B SCN2A SCTR SDK2 SELENOW SEMA4D SEMA6D SERTAD4 SFTPA1 SGIP1 SHISA6 SHISAL1 SHISAL2B SIPA1L2 SIX2 SIX3 SIX4 SLC17A6 SLC18A2 SLC1A1 SLC24A2 SLC27A2 SLC27A6 SLC2A10 SLC2A12 SLC2A13 SLC2A2 SLC35D3 SLC39A8 SLC45A3 SLC5A4 SLC6A17 SLC6A6 SLC6A9 SLC8A1 SLCO1A2 SMAD9 SNCB SNRPN SNX10 SOCS2 SOD3 SORL1 SOX9 SPAG6 SPARCL1 SPATA18 SPECC1 SPEG SPINK2 SPP1 SPSB4 SPTBN2 SRD5A1 SSC5D SSPN SST SSTR5 ST6GAL1 ST8SIA4 ST8SIA5 STEAP3 STX1A SULF2 SULT1A1 SUSD4 SV2B SYNE2 SYNM SYT1 SYT13 SYT16 TAGLN3 TANC1 TANGO2 TBC1D22A TCAF1 TCAF2 TCHH TCIM TEKT1 TFAP2C TFCP2L1 TGFB1 TGFBR3 TH THBD TIMP2 TIMP4 TM6SF2 TMCC2 TMEM108 TMEM130 TMEM132A TMEM150C TMEM158 TMEM200C TMEM255A TMEM37 TMPRSS6 TNFAIP8 TNFRSF11A TNS1 TPPP TRIM2 TRPM2 TRPM3 TRPM5 TRPS1 TSHZ2 TSHZ3 TSPAN1 TSPAN13 TSPAN5 TSPEAR TUBB2A TUBB2B TUBB4A TUBGCP5 UBTD1 UBXN10 UCHL1 UNC5A UNC5B UNC5C UNC5D UNC80 VAT1L VCAN VWA3A VWDE WASF3 WDR17 WLS WSCD2 ZFTA ZMAT4 ZNF300 ZNF365 ZNF385D ZNF503 ZNF831 ZNF880 ZNF883 ZSWIM2

Column: NIHMS1518742-supplement-Supp_Tables_1-23.xlsx-ST11_aggregation_effect-Supplementary_Table_11_Upregulated_β-cell-related_genes_involved_in_aggregation_effect
Caption: Data Fig. 1a-c, while δ-cell purification was unreliable with available antibodies (Extended Data Fig.1; **Supplementary Tables 1**)
Genes (122): ABCA3 ABCC8 ADAMTS5 ADAMTSL1 ADRA2A AHCYL1 ALDOC ALOX5 ANO5 APOBEC2 ARHGAP25 ARL11 ASB9 ATP2A3 ATRNL1 BCHE C14orf39 C1QL1 CACNA2D1 CALD1 CD8A CHL1 CIBAR2 CIROZ CLASP2 CNMD COL6A3 COPZ2 CPXM2 CYYR1 DAPL1 DCX DGKB DHRS2 DKK3 ECRG4 EDARADD EIF4E1B ELMO1 ENHO ENTPD3 EPCIP EPDR1 ERMN ETV1 FAT1 FBLN5 FGD4 FOXE1 FRAS1 GFRA1 GLRA1 GLT8D2 GRIA2 H2AC25 H2BC26 HHATL HMGCLL1 HRNR ID3 IFI44 IGSF1 INPP4B ISX KRT222 LRRTM3 LYPLAL1 NCAM2 NEFL NEFM NEGR1 NMNAT2 NPTX2 NRSN1 NTN1 PALM2AKAP2 PCDHGA11 PCDHGA2 PGM2 PIPOX PRKACB PRPH PRR15L PRUNE2 PTCHD4 PTPRU RALYL RGL1 RXRG RYR2 SCIN SCTR SDK2 SFTPA1 SHISA6 SHISAL1 SLC27A2 SLC39A8 SLC8A1 SNRPN SORL1 SPATA18 SPINK2 ST6GAL1 SULF2 SULT1A1 SYNM SYT13 TAGLN3 TCHH TM6SF2 TMEM132A TMEM255A TMEM37 TSPAN1 TSPAN13 TSPEAR UCHL1 UNC80 VAT1L WLS WSCD2

Column: NIHMS1518742-supplement-Supp_Tables_1-23.xlsx-ST12_PM_effect-Supplementary_Table_12_Upregulated_β-cell-related_genes_involved_in_PM_effect
Caption: Data Fig. 1a-c, while δ-cell purification was unreliable with available antibodies (Extended Data Fig.1; **Supplementary Tables 1**)
Genes (110): ACADSB ACVR1B ADAMTSL1 ADCYAP1 ADGRA1 AHCYL1 ANKRD23 APOBEC2 ARHGEF3 ASB9 ATP1B2 ATRNL1 BCHE CADM1 CASR CCSER1 CD8A CDH22 CDHR1 CHST8 CIBAR2 CIROZ CNGA3 CPXM2 CTNNA3 CXADR CYS1 DAPL1 DEUP1 DGKD DLG2 DLG3 DNM3 ENTPD3 EPHA8 ERICH5 ETS2 FGD3 FZD4 GLP1R GLRA1 GRIA2 GRIA4 HADH HAP1 HHATL ILDR1 INS KCNG3 KCNH7 KIF26A KNDC1 LDLRAD3 LRFN2 LRRTM3 MAFA MAMDC2 MDFIC ME3 MEIS2 MIOX MTUS2 NAALAD2 NDRG4 NMNAT2 OLFM1 OLFM2 OLIG3 P2RX6 PCSK1 PEX5L PFKFB2 PPM1E PRSS23 PTGS2 PTPRE PTPRU RAPGEF5 RBP1 RGS2 ROBO1 RXRG SCD5 SFTPA1 SIX3 SORL1 SULF2 SYNE2 SYT16 TAGLN3 TGFBR3 TH TIMP4 TMEM108 TMEM132A TMEM150C TNFAIP8 TNS1 TRIM2 TRPM3 TSHZ2 TSPEAR TUBB2B UCHL1 UNC5B VAT1L WSCD2 ZNF365 ZNF385D ZNF503

Column: NIHMS1518742-supplement-Supp_Tables_1-23.xlsx-ST13_Agg_PM-Supplementary_Table_13_Upregulated_β-cell-related_genes_involved_in_both_aggregation_and_PM_effect
Caption: Data Fig. 1a-c, while δ-cell purification was unreliable with available antibodies (Extended Data Fig.1; **Supplementary Tables 1**)
Genes (251): ABCA3 ABCC8 ABHD10 ACADSB ADAMTS5 ADAMTSL1 ADCYAP1 ADGRA1 ADRA2A AGR2 AHCYL1 ALDOC ALOX5 ANGPTL1 ANKRD23 ANKRD34C ANO5 ANTXR1 APOBEC2 APOL4 ARHGAP25 ARHGEF15 ARHGEF3 ARL11 ASB9 ATP1B2 ATP2A3 ATRNL1 BARHL1 BCHE BMP5 BMPER C14orf39 C1QL1 CACNA2D1 CALD1 CASR CCBE1 CCSER1 CD6 CD8A CDH22 CDHR1 CHL1 CHODL CIBAR2 CIROZ CLASP2 COL6A3 COPZ2 CPXM2 CTNNA3 CXADR CYYR1 DAPL1 DCX DEUP1 DGKB DHRS2 DKK3 DLG2 DLG3 DOCK10 ECRG4 EDARADD EDN3 EIF4E1B ELMO1 ENHO ENTPD3 EPCIP EPDR1 EPHA8 ERICH5 ERMN ETV1 FAT1 FBLN5 FGD3 FGD4 FOXE1 FRAS1 FZD4 GABRA2 GFRA1 GLP1R GLRA1 GPM6A GRIA2 GRIA4 GRIN3B H2AC25 H2BC26 HAP1 HHATL HMGCLL1 HRNR HSPB6 IAPP ID3 IFI44 IGSF11 IL20RA ILDR1 INPP4B INS ISX ITIH5 ITM2A KCNG3 KCNH1 KCNH7 KCNQ2 KIF26A KNDC1 KRT222 LCN10 LDLRAD3 LMNTD1 LMO3 LRFN2 LRRTM3 LYPLAL1 MAFA MAGEE2 MAMDC2 MAPT MCC MEIS2 MIOX MTUS2 NAALAD2 NBEA NCAM2 NEFL NEFM NEGR1 NMNAT2 NPTX2 NRSN1 NTN1 OLFM1 OLFM2 OLIG3 P2RX6 PALM2AKAP2 PALMD PAX5 PCDHA10 PCDHGA11 PCDHGA2 PCDHGB7 PCSK1 PDE3A PFKFB2 PGM2 PIPOX PLA2G4A PLCB4 PLCH2 PLCL2 PPM1E PPP1R16B PRKACB PRKAR2B PRKX PRPH PRR15L PRTG PRUNE2 PTCHD4 PTPRE PTPRK PTPRU RALYL RAPGEF5 RASGRF2 RBP1 RGL1 ROBO1 RXRG RYR2 SAMD11 SCD5 SCIN SCTR SDK2 SFTPA1 SGIP1 SHISA6 SHISAL1 SHISAL2B SIPA1L2 SIX3 SLC24A2 SLC27A2 SLC39A8 SLC8A1 SMAD9 SNRPN SNX10 SORL1 SPATA18 SPEG SPINK2 SPSB4 SSC5D ST6GAL1 SULF2 SULT1A1 SUSD4 SV2B SYNE2 SYNM SYT13 SYT16 TAGLN3 TBC1D22A TCHH TCIM TFAP2C TGFBR3 TH TIMP4 TM6SF2 TMEM108 TMEM130 TMEM132A TMEM150C TMEM255A TMEM37 TNFAIP8 TNS1 TRPM3 TSPAN1 TSPAN13 TSPAN5 TSPEAR TUBB2B TUBB4A UCHL1 UNC5B UNC80 VAT1L WLS WSCD2 ZFTA ZNF300 ZNF365 ZNF385D ZNF831

Column: NIHMS1518742-supplement-Supp_Tables_1-23.xlsx-ST_14_A-genes-Supplementary_Table_14_α-cell_enriched_genes
Caption: Data Fig. 1a-c, while δ-cell purification was unreliable with available antibodies (Extended Data Fig.1; **Supplementary Tables 1**)
Genes (841): A1CF A4GALT ABCA12 ABCB1 ABCB10 ABCD1 ABCG2 ABLIM3 ABTB3 ACKR2 ACMSD ACOT9 ACP7 ACSM3 ACTA1 ACTN1 ADAM9 ADAMTS18 ADAMTS9 ADCY2 ADCY7 ADCY8 ADGRA2 ADGRD1 ADGRG2 ADGRL2 ADIRF ADM5 ADRB1 AFF2 AGT AHNAK AJAP1 AKAP13 AKAP19 ALDH1A1 ALOXE3 ALS2CL AMBN AMBP AMN AMOT AMOTL2 AMY2A ANG ANGPTL3 ANKS4B ANO3 ANO6 ANO9 ANXA10 ANXA4 AOC1 AOX1 AP1S2 APOBEC3B APOBEC3F APOH AQP10 AQP7 AR AREG ARHGDIG ARHGEF19 ARHGEF28 ARID5A ARL14 ARNT2 ARRB1 ARRDC4 ARSA ARSJ ARX ASAP2 ASS1 ASTN1 ASXL3 ATCAY ATP2B4 ATXN7L1 AVPR1B AZGP1 B2M B4GALNT3 B4GALT5 BAIAP2L2 BAMBI BCAM BCAR3 BCL11A BCL2A1 BCO1 BID BIRC3 BIRC5 BMAL2 BMERB1 BMP2 BMP4 BMP6 BNIP3 BOC BRINP2 BRS3 BTBD17 BUB1 C19orf81 C1orf21 C2CD4C C2orf72 C3orf80 C8B C8G CA10 CADM4 CALCA CALY CAMSAP1 CAMSAP3 CARD10 CARD11 CARD6 CARTPT CASP7 CBLN4 CCDC141 CCDC150 CCDC178 CCK CCL20 CCNA2 CCRL2 CD109 CD36 CD40 CD44 CD74 CDC42EP2 CDH1 CDH4 CDH8 CDHR2 CDHR5 CDO1 CDS1 CDYL CEACAM1 CEACAM19 CELA2B CELA3A CFAP300 CGA CGN CHD5 CHGA CHKA CHN2 CHRM4 CHST7 CITED4 CLCN5 CLDN23 CLDN4 CLIP2 CLMN CLPS CLU CMTM3 CNIH3 CNN2 CNN3 CNR1 CNTN3 COL26A1 COL9A2 CORO2B COTL1 CPB1 CPM CPNE8 CPVL CRAT CRH CRHBP CRIM1 CRIP3 CRTAC1 CRYBA2 CRYM CSDC2 CSF1 CSF3 CSGALNACT1 CST3 CTSS CTXND1 CX3CL1 CXCL1 CYP3A5 CYP4F12 CYP4F3 CYSTM1 DACT1 DAGLA DAPK2 DCC DCHS2 DEFB4A DEPTOR DGAT2 DIRAS3 DMD DOCK5 DOCK6 DOCK8 DOK4 DOK6 DOP1B DPEP1 DPP4 DPY19L1 DRC7 DRD1 DSC2 DSCAM DSG2 DUOXA2 DUSP8 EEIG2 EFEMP2 EFHD2 EFNA1 EFNB2 EGFL7 EGLN3 EHF ELF3 ELF4 ENAM ENPP1 ENTREP2 EPHA2 EPHA4 EPHB2 EPHX3 EPS8 ERBB3 ERBB4 ETV6 EVC2 EYA1 EZR F10 F11R F13A1 F2 F2RL1 FABP5 FAM107B FAM110B FAM110C FAM241A FAM89A FAP FAXDC2 FEV FEZ1 FFAR2 FGA FGB FGF12 FGF5 FGFR1 FGFR4 FGFRL1 FGG FGL1 FHL2 FIGN FKBP1B FLRT3 FOXA1 FOXA3 FRMD4B FRMD5 FRMPD3 FSTL1 FSTL5 FXYD3 FXYD5 GAB1 GABRB2 GABRG2 GAL GAL3ST1 GALNT13 GALNTL6 GATA6 GATM GBP2 GC GCG GCNT2 GCNT3 GFOD1 GFOD2 GJA3 GLDC GLI3 GLIPR2 GLS GLT1D1 GLUD2 GLYATL1 GNAI1 GNG5 GP2 GPC6 GPER1 GPR137B GPR37 GPR39 GPX3 GRAMD4 GRAP2 GRB14 GRHL1 GRIA3 GRIN3A GRM7 GRM8 GUCA2A GULP1 GZMB H2BC12 HABP2 HAO1 HECW2 HES4 HGD HHLA2 HIF3A HIGD1A HK1 HLA-A HLA-B HLA-E HLA-G HMGB3 HMGCS2 HNF4A HNF4G HOMER3 HPS1 HS3ST3A1 HS3ST3B1 HS3ST4 HS3ST5 HS6ST3 HTR7 HUNK IFI6 IFIH1 IGFBP2 IGFBP7 IGFBPL1 IL10RA IL12A IL13RA2 IL15RA IL18R1 IL1R1 IL1R2 IL32 IL4R IL6R IL7 IL7R IMPA2 INSR IQGAP2 IRAK2 IRF6 IRS1 IRX1 IRX2 ISG20 ITGA2 ITGB1 ITGB5 ITGB8 ITPK1 ITPKC ITPR1 ITPRIP JDP2 KANK1 KCNAB1 KCNC1 KCNC2 KCNC4 KCNH6 KCNIP1 KCNJ3 KCNK10 KCNK15 KCTD12 KIAA0040 KIAA0930 KIAA1549L KIAA1671 KIF19 KIF21B KLB KLC3 KLF11 KLF2 KLF6 KLKB1 KLRC2 KRT17 KRT19 KRTAP4-12 LAMA3 LAMB1 LAMB3 LAMC2 LANCL3 LAT2 LBH LCP1 LDB2 LDHA LHX3 LIMA1 LIPC LIPE LIPG LLGL2 LMO4 LOXL4 LPAR1 LPP LRATD1 LRP1B LRRFIP1 LUZP1 LUZP2 LY6K MACC1 MAMLD1 MAN2A1 MANEA MAOA MAOB MAP4K4 MAP7D3 MARCKS MAT1A MATN2 MBOAT2 MBOAT4 MCU MDK MECOM MET MFNG MGAM2 MGAT3 MGLL MGST1 MISP MITF MKRN2OS MLIP MLPH MMP11 MMP16 MMRN2 MOB3B MOCOS MOGAT2 MRC1 MS4A8 MSANTD1 MT1E MT1G MT2A MUC13 MUCL1 MYC MYH9 MYL9 MYLK MYO10 MYO15B MYO16 MYO5B MYORG MYRF NAGS NAT1 NBEAL2 NCEH1 NCMAP NCOA7 NDNF NEDD9 NEFH NEURL1B NEURL3 NFKB2 NGF NHERF4 NHS NHSL1 NKD2 NLGN4X NLRC5 NMB NNMT NOTCH1 NPFFR2 NPHP4 NPNT NPTN NPTXR NRXN3 NSG2 NT5E NTRK2 OCLN OPN3 OPRL1 OPRM1 ORAI1 OSBPL1A OSBPL6 PALLD PAPPA2 PCDHB15 PCSK2 PCSK5 PDE11A PDLIM2 PHLDA1 PIK3CD PLA2G1B PLAU PLAUR PLCE1 PLCG2 PLCXD1 PLEKHA2 PLIN2 PLIN3 PLOD3 PLPPR1 PLPPR5 PLS1 PLS3 PLXDC2 PLXNA1 PLXNB3 POPDC1 POPDC3 POU2AF2 POU2AF3 POU6F2 PPARD PPARG PPIL6 PPM1J PPP1R14C PPP1R3B PPP2R2B PPP2R3A PPP3CA PPP4R4 PPY PRG2 PRKCE PRKCG PRKD1 PRKG2 PRLHR PRLR PRRG4 PRSS3 PTGER3 PTGER4 PTHLH PTK2B PTP4A1 PTPN21 PTPRT PTPRZ1 PVR PYGB PYROXD2 PYY RAB20 RAB33A RAB34 RAB38 RAB3IL1 RAB6D RAB8B RAD51AP2 RAMP2 RAP1GAP RAP2B RAPGEF4 RASGRP3 RASSF3 RBM47 REG4 RGS4 RHBDF2 RHEX RHOB RHOC RIPK3 RNASE4 RND3 RNF144A RNF212B RPRM RRAS RSAD2 RTP4 S100A10 S100A16 S100Z S1PR2 SACK1B SACK1G SACS SALL4 SAMD4A SAP25 SCARF1 SCN3A SCN5A SEC14L1 SEC14L6 SECTM1 SELENBP1 SEMA3C SEMA3E SEPTIN9 SERINC2 SERPINA1 SERPINA10 SERPINB7 SERPINB9 SERPIND1 SERPINE2 SERPINF2 SERPINI1 SERTM1 SEZ6 SGCZ SH2B3 SH2D3A SH3BP4 SH3KBP1 SH3PXD2B SH3RF1 SHB SHC4 SIRPA SLA2 SLC12A7 SLC14A1 SLC15A1 SLC15A4 SLC16A5 SLC16A7 SLC17A1 SLC19A3 SLC22A1 SLC22A4 SLC24A3 SLC25A33 SLC35D2 SLC35F4 SLC38A4 SLC38A8 SLC39A1 SLC39A12 SLC40A1 SLC43A3 SLC44A3 SLC44A4 SLC5A10 SLC6A16 SLC6A19 SLC7A14 SLC8B1 SLC9A7 SLITRK1 SMC4 SMIM24 SMOC1 SMPD3 SMTN SNED1 SNN SNTG2 SOAT2 SORBS1 SP4 SPATS2L SPHK1 SPHKAP SPINK1 SPINK4 SPINT1 SPINT2 SPOCK2 SPOCK3 SPRY2 SPTSSB SQOR SSTR1 SSTR2 SSX2IP STAC STAT4 STC2 STK32A STK32B STMN4 STON2 STRIP2 STXBP6 SYDE2 SYNDIG1 SYTL2 SYTL4 SYTL5 TAC1 TACC2 TACR1 TAT TBC1D9 TCF24 TCN2 TEAD4 TENM1 TENM2 TES TGFBI TGFBR2 TGIF2 TGM2 TICAM1 TJP2 TLCD4 TLCD5 TLE3 TM4SF1 TM4SF4 TM4SF5 TMC7 TMEFF2 TMEM176A TMEM176B TMEM236 TMEM45B TMEM47 TMEM51 TMPRSS2 TNC TNFRSF18 TNFRSF19 TNFRSF9 TNFSF10 TNIP2 TNS3 TOX3 TP53I11 TPD52L1 TPM2 TPM4 TPST1 TRANK1 TREH TRIM55 TRIM67 TRIOBP TRPC4 TSPAN14 TSPAN15 TTC29 TTC9 TTLL6 TTR UGT2A3 UGT2B4 UGT8 UHRF1 UNC93B1 UPB1 UPK3A USH1C USP25 USP27X VAV1 VDR VEGFC VGF VIL1 VIM VIPR1 VSNL1 VSTM2A VSTM2L VWA2 VWA5B2 WDR59 WIPF3 WNT2B WNT5A WNT7B WWC1 WWC2 ZBED4 ZFP36 ZFP57 ZFR2 ZG16B ZNF185 ZNF217 ZNF467 ZNF492 ZNF703 ZNF710 ZNF98 ZNRF1

Column: NIHMS1518742-supplement-Supp_Tables_1-23.xlsx-ST_15_A-aggregation-Supplementary_Table_15_Downregulated_α-cell-related_genes_involved_in_aggregation_effect
Caption: Data Fig. 1a-c, while δ-cell purification was unreliable with available antibodies (Extended Data Fig.1; **Supplementary Tables 1**)
Genes (207): ABCB1 ABCD1 ACOT9 ACTA1 ADAMTS18 ADAMTS9 ADIRF ADM5 AHNAK AKAP19 ALOXE3 ALS2CL AMOTL2 AMY2A ANO6 AP1S2 APOBEC3B APOH AREG ARID5A ARL14 B4GALT5 BAMBI BCL2A1 BID BIRC3 BMAL2 BMERB1 BMP2 BMP6 BOC CAMSAP1 CARD6 CCL20 CD40 CD44 CDYL CEACAM19 CELA2B CELA3A CHD5 CHKA CLDN4 CLMN CLPS CPB1 CPM CRIM1 CSF1 CSF3 CST3 CTSS DAGLA DAPK2 DEFB4A DPY19L1 DSG2 DUSP8 EEIG2 ELF3 ELF4 EPHA2 EPS8 ETV6 EZR F11R F2RL1 FAM107B FAM110C FAM89A FGA FGB FGFRL1 FGG FGL1 FHL2 FRMD4B FXYD5 GAL GBP2 GFOD1 GRAMD4 GZMB HLA-E IL12A IL13RA2 IL15RA IL1R1 IL32 IL6R IL7 IL7R INSR IRAK2 ISG20 ITPKC JDP2 KCNC1 KIF21B KLF11 KLF2 KLF6 KRT17 KRTAP4-12 LAMB3 LAMC2 LCP1 LDHA LHX3 LMO4 LRRFIP1 LUZP1 LY6K MAMLD1 MARCKS MCU MET MOGAT2 MYH9 MYO5B MYRF NCOA7 NEDD9 NEURL3 NFKB2 NHS NLRC5 NNMT OCLN OPN3 PALLD PHLDA1 PIK3CD PLA2G1B PLAUR POU2AF2 PPARD PPIL6 PPP1R14C PPP1R3B PPP4R4 PRG2 PRRG4 PTHLH PTP4A1 PTPN21 RAB8B RAD51AP2 RAP2B RASGRP3 RGS4 RHOB RNF144A RSAD2 SACK1G SAMD4A SCARF1 SEMA3E SERPINA1 SERPINB7 SERPINF2 SH2B3 SH3BP4 SH3RF1 SHB SLA2 SLC15A4 SLC22A1 SLC25A33 SLC39A1 SLC39A12 SLC5A10 SLC8B1 SNN SP4 SPHK1 SPRY2 STC2 STRIP2 SYTL2 SYTL4 TEAD4 TES TGFBR2 TGIF2 TGM2 TJP2 TLCD5 TLE3 TM4SF1 TMC7 TNC TNFRSF18 TNFRSF19 TNFRSF9 TNIP2 TNS3 TP53I11 TPM4 TPST1 TTC29 VEGFC VGF WWC1 ZBED4 ZFP36 ZNF703

Column: NIHMS1518742-supplement-Supp_Tables_1-23.xlsx-ST_16_A-PM-Supplementary_Table_16_Downregulated_α-cell-related_genes_involved_in_PM_effect
Caption: Data Fig. 1a-c, while δ-cell purification was unreliable with available antibodies (Extended Data Fig.1; **Supplementary Tables 1**)
Genes (116): ACSM3 ADCY2 ADGRA2 AGT ALDH1A1 ANG ANGPTL3 ANKS4B AOX1 APOH AQP7 ARRDC4 ASS1 ASXL3 BAIAP2L2 BIRC5 BMAL2 C3orf80 C8G CARD6 CD109 CDYL CGN CLDN4 CLMN CNIH3 CRIP3 CRTAC1 CXCL1 DRD1 F13A1 F2 FABP5 FAP FEV FGF5 FKBP1B GC GCG GFOD2 GP2 HAO1 HGD HMGB3 HMGCS2 HS3ST4 HUNK IFIH1 IGFBP2 IL1R2 IRX1 IRX2 KCNH6 KCTD12 KIAA0040 KLRC2 LAMA3 LAT2 LDHA LOXL4 LPAR1 LRRFIP1 MACC1 MANEA MAOB MGAM2 MOB3B MRC1 MYC MYO10 NAT1 NEURL1B NHSL1 OCLN PALLD PLAU PLCE1 PLIN2 PLIN3 PLS1 PRSS3 PTGER3 PTGER4 PYROXD2 PYY REG4 RGS4 RNASE4 RSAD2 S100Z SERPINA10 SERPIND1 SGCZ SLC14A1 SLC17A1 SLC40A1 SPATS2L SPHKAP SPINK1 SPINK4 SPOCK2 SPTSSB SYTL5 TAC1 TGIF2 TICAM1 TLCD4 TM4SF1 TM4SF4 TM4SF5 TMEM236 TMEM45B TPM2 TTR UPB1 VIM

Column: NIHMS1518742-supplement-Supp_Tables_1-23.xlsx-ST_17_A-agg_PM-Unnamed_1
Caption: Data Fig. 1a-c, while δ-cell purification was unreliable with available antibodies (Extended Data Fig.1; **Supplementary Tables 1**)
Genes (256): ABCB1 ACOT9 ACTA1 ADAMTS18 ADAMTS9 ADCY7 ADIRF AHNAK AKAP19 ALOXE3 ALS2CL AMBN AMOTL2 AMY2A ANGPTL3 ANO3 ANO6 ANXA10 AP1S2 APOBEC3B APOH AREG ARID5A ARL14 AZGP1 B4GALNT3 B4GALT5 BAMBI BCL2A1 BID BIRC3 BIRC5 BMAL2 BMP2 BMP6 BOC C8B C8G CAMSAP1 CARD6 CCL20 CCNA2 CD44 CDYL CEACAM19 CELA2B CELA3A CHD5 CHKA CLDN4 CLMN CLPS CNN2 CPB1 CPM CRTAC1 CSDC2 CSF1 CSF3 CTSS CXCL1 DAGLA DAPK2 DEFB4A DUSP8 EEIG2 EFHD2 EFNA1 ELF3 ELF4 EPHA2 EPS8 ETV6 EVC2 EZR F11R F2 FAM107B FAM110C FAM241A FAM89A FAP FFAR2 FGA FGB FGG FGL1 FHL2 FRMD4B FXYD5 GABRB2 GAL GBP2 GC GFOD2 GLS GP2 GRAMD4 GULP1 GZMB HHLA2 HK1 HLA-E HS3ST4 HUNK IL12A IL15RA IL18R1 IL1R1 IL1R2 IL32 IL4R IL6R IL7 IL7R INSR IRAK2 IRX1 IRX2 ISG20 ITPKC ITPRIP KCNC1 KIAA0040 KIF21B KLF11 KLF2 KLF6 KRTAP4-12 LAMB3 LAMC2 LAT2 LCP1 LDHA LOXL4 LRRFIP1 LUZP1 LY6K MAMLD1 MARCKS MCU MET MOB3B MRC1 MT1E MT1G MT2A MUCL1 MYC MYH9 MYL9 MYRF NEDD9 NEURL3 NFKB2 NHS NHSL1 NLRC5 NNMT OCLN OPN3 PALLD PHLDA1 PLA2G1B PLAU PLAUR POU2AF2 PPARD PPIL6 PPP1R14C PPP1R3B PPP3CA PPP4R4 PRG2 PRRG4 PRSS3 PTHLH PTP4A1 PTPN21 PYY RAB33A RAB34 RAD51AP2 RAP2B RASGRP3 RBM47 RGS4 RHBDF2 RHEX RHOB RNASE4 RNF144A RSAD2 RTP4 S100A10 SACK1G SALL4 SAMD4A SCARF1 SEMA3E SERPINA1 SERPINB7 SERPINF2 SH3BP4 SH3RF1 SHB SLA2 SLC14A1 SLC15A4 SLC22A1 SLC25A33 SLC39A1 SLC39A12 SLC5A10 SLC8B1 SNN SP4 SPHK1 SPINK1 SPOCK2 SPRY2 SQOR STC2 STRIP2 SYTL2 TAC1 TAT TEAD4 TES TGFBI TGFBR2 TGIF2 TGM2 TICAM1 TJP2 TLCD5 TLE3 TM4SF1 TMEM236 TNC TNFRSF18 TNFRSF9 TNIP2 TNS3 TPM2 TPM4 TTC29 TTC9 TTR VEGFC VGF VIM WWC1 ZBED4 ZFP36 ZNF703

Column: NIHMS1518742-supplement-Supp_Tables_1-23.xlsx-ST_18_A_upregulated-Unnamed_1
Caption: Data Fig. 1a-c, while δ-cell purification was unreliable with available antibodies (Extended Data Fig.1; **Supplementary Tables 1**)
Genes (145): A1CF ABCG2 ACP7 ADCY2 ADGRA2 ADGRD1 AGT ALDH1A1 AMOT ANKS4B AOX1 AQP10 AQP7 ASTN1 BCO1 BRS3 BTBD17 C3orf80 C8G CADM4 CALY CCDC141 CCDC150 CD109 CFAP300 CGN CHN2 CNIH3 COL26A1 CORO2B CRIP3 CRYBA2 CSGALNACT1 CX3CL1 CYP4F12 CYP4F3 DCC DOCK6 DOCK8 ENAM ENPP1 EPHA4 EPHX3 ERBB3 F13A1 FAXDC2 FEV FKBP1B FSTL5 FXYD3 GALNT13 GATM GJA3 GLDC GPX3 H2BC12 HAO1 HECW2 HGD HIF3A HLA-G HMGCS2 IGFBPL1 IL10RA IQGAP2 KCNAB1 KCNH6 KCNJ3 KCTD12 KIAA1549L KIF19 KLB KLKB1 KLRC2 KRT19 LAMA3 LANCL3 LDB2 LIPC LPAR1 LRATD1 MAOA MAT1A MATN2 MGAM2 MGAT3 MLIP MYO10 NAT1 NDNF NEFH NHERF4 NRXN3 NSG2 NT5E OPRM1 PCDHB15 PLCE1 PLPPR1 PLPPR5 PLXDC2 PLXNB3 PRKG2 PTGER3 PTGER4 PTPRZ1 PYROXD2 RAB6D RAPGEF4 REG4 S100Z SELENBP1 SERPINA10 SERPIND1 SERPINI1 SIRPA SLC17A1 SLC40A1 SLC43A3 SLC44A4 SLC6A19 SLITRK1 SPHKAP SPINK4 SPOCK3 SPTSSB STAT4 STK32A SYTL5 TCF24 TENM2 TLCD4 TMEM45B TMEM47 TRPC4 TSPAN15 UGT2A3 UGT8 UNC93B1 UPB1 VIL1 VIPR1 VSNL1 VSTM2L ZNF185

Column: NIHMS1518742-supplement-Supp_Tables_1-23.xlsx-ST_18_A_upregulated-Unnamed_3
Caption: Data Fig. 1a-c, while δ-cell purification was unreliable with available antibodies (Extended Data Fig.1; **Supplementary Tables 1**)
Genes (19): ABLIM3 ASTN1 BRINP2 BTBD17 CA10 CCDC141 CHN2 DACT1 DCC FGFRL1 IGFBP7 LAMB3 LHX3 MYO5B PCSK5 PIK3CD SECTM1 SEZ6 SMPD3

Column: NIHMS1518742-supplement-Supp_Tables_1-23.xlsx-ST_18_A_upregulated-Unnamed_5
Caption: Data Fig. 1a-c, while δ-cell purification was unreliable with available antibodies (Extended Data Fig.1; **Supplementary Tables 1**)
Genes (109): A1CF ABCG2 ABLIM3 ACP7 ADGRD1 AJAP1 AMBP AMOT AOC1 ASTN1 BCO1 BRINP2 BRS3 BTBD17 CA10 CADM4 CALY CCDC141 CDH4 CFAP300 CHN2 CORO2B CPVL CRYBA2 CSGALNACT1 CX3CL1 CYP4F12 CYP4F3 DACT1 DCC DOCK8 DOK6 ENAM ENPP1 EPHA4 EPHX3 FAXDC2 FSTL5 FXYD3 GATM GRIA3 GRIN3A H2BC12 HECW2 HIF3A HLA-G IGFBP7 IGFBPL1 IQGAP2 KCNH6 KCNJ3 KCNK10 KLKB1 KRT19 LANCL3 LDB2 LHX3 LIPC LIPG MAOA MAT1A MBOAT2 MDK MGAT3 MLIP MYO10 NDNF NEFH NHERF4 NKD2 NRXN3 NT5E NTRK2 OSBPL1A PCDHB15 PCSK5 PLPPR1 PLXDC2 PTGER3 PTPRZ1 RAB6D S100Z SECTM1 SERPINA10 SERPINE2 SERPINI1 SERTM1 SH3KBP1 SLC6A19 SLITRK1 SPINK4 SPOCK3 STAT4 STK32A STMN4 TENM2 TMEM47 TRPC4 TTLL6 UGT8 UNC93B1 VAV1 VIL1 VIPR1 VSNL1 VSTM2L WIPF3 ZG16B ZNF185

Column: NIHMS1518742-supplement-Supp_Tables_1-23.xlsx-ST19_proteomics-Unnamed_1
Caption: Data Fig. 1a-c, while δ-cell purification was unreliable with available antibodies (Extended Data Fig.1; **Supplementary Tables 1**)
Genes (33): ABCC8 ABHD10 ACADSB ADCYAP1 AHCYL1 ALDOC ASB9 ATP2A3 CADM1 CALD1 CASR DLG2 ENTPD3 HADH IAPP INS LYPLAL1 MAPT NBEA NPTX2 PCSK1 PFKFB2 PGM2 PRKACB PRKAR2B PRUNE2 RBP1 SCD5 SYNE2 TAGLN3 TSPAN13 UCHL1 VAT1L

Column: NIHMS1518742-supplement-Supp_Tables_1-23.xlsx-ST21_IPA_in_scRNA-seq-Unnamed_11
Caption: Data Fig. 1a-c, while δ-cell purification was unreliable with available antibodies (Extended Data Fig.1; **Supplementary Tables 1**)
Genes (161): ABCG5 ACE2 ACOX1 ACSL5 AGRN ALDH1A2 ALKBH1 APP APPL1 AQP7 B2M BCL2L1 BCL6 BFAR C1QA CCN5 CDK5 CDK8 CDKL2 CHD7 CHGB CLDN7 CMA1 CPE CPT1C CSN2 CST5 DAP3 DNAJB2 DNAJC5 DOT1L DRAP1 DSC2 DYSF E2F4 EBI3 EGF EGR1 EIF4E EIF4G2 EPCAM ESR2 ETV5 FEV FMR1 FOXO4 GAPDH GEMIN7 GUSB HAS2 HNRNPA1 HNRNPA2B1 HSF2 IAPP IL10 IL27 IMPDH1 KDM5A KMT5B KRAS L1CAM LCP2 LEP LEPR LIN28A LMX1A LMX1B LONP1 LRPPRC LY9 MAF MAFA MALSU1 MAPK1 MAPT MID1 MKNK1 MPC1 MRPL12 MRPL14 MTOR NEUROD1 NEUROG3 NFATC2IP NFE2L1 NFE2L2 NIPBL NKX2-2 NLRC5 NR3C2 NR4A1 NSD2 NSUN3 NUPR1 PAX6 PCSK4 PDPN PDX1 PHF21A PML POLG POLR3G POU5F1 POU6F1 PPIA PPP1CC PPP2R2A PPP2R5B PRDM14 PRKN PSEN1 PSMA1 PSMB5 PTBP1 PTEN RAB27A RAE1 RARA RASSF6 RBP7 REST REV1 RFXANK RFXAP RICTOR ROR1 RPN2 RYR1 S100A1 SAFB2 SATB2 SFN SHANK3 SLC25A4 SLC29A1 SLC30A8 SMC1A SOD1 SOX2 SPP1 SRRM1 SYP SYVN1 TAF6 TAPBP TFEB TMED10 TOB1 TOPBP1 TP53 TP63 TP73 TRIM29 TSC2 UCHL3 UIMC1 USP19 VGF YWHAG ZAP70 ZFP36L2

Column: NIHMS1518742-supplement-Supp_Tables_1-23.xlsx-ST23_primer_info-Unnamed_1
Caption: Data Fig. 1a-c, while δ-cell purification was unreliable with available antibodies (Extended Data Fig.1; **Supplementary Tables 1**)
Genes (11): ACTB ARX GCG GHRL INS LMNA MAFA NKX6-1 PDX1 PPY SST
